Paper: PMC7131892 (part 138 of 222)
Gene lists read by software from the paper's tables and supplementary files (Rummagene). Names were converted to human gene symbols, whatever the organism studied; row order is not kept.

Column: NIHMS1554664-supplement-Sup_DataSet_4.xlsx-GO_PD_FB-Unnamed_117
Genes (53): ACOT2, AJUBA, AKNA, APC, APOE, BMPR2, CC2D1B, CDKN1A, CEP89, CHRNB2, CLU, CORO1B, EGLN3, EIF4ENIF1, EPC2, FANCG, FSD1, FZD1, GIPC1, H3-5, IL1A, IL1B, IL20, JUND, KIT, LGALS3, LRTM2, MCOLN2, MDM2, MLXIP, MTRR, NADSYN1, OPA1, PDCD10, PRKAR1A, PRMT3, PYY, RNF111, SEMA3E, SMAD1, STAT3, STOX2, STX18, TBC1D20, TFEC, TGFBR1, TH, THBS1, TTC8, TWIST1, UBOX5, VEGFA, ZNF16

Column: NIHMS1554664-supplement-Sup_DataSet_4.xlsx-GO_PD_FB-Unnamed_118
Genes (54): ABCA5, ACTR3, ACVR1C, APOE, BACH1, BMP2, BUD31, C5, CCAR2, CCL25, CDC42EP1, CDH2, CEP120, CFL1, CHP1, CLIP3, CLK2, CPEB1, CYGB, DAP, DDI2, DLST, FAM20A, FLOT2, GPSM2, GREM1, IAPP, INHBB, KLF4, LEP, MMRN1, NCOR2, OR56A1, PIK3CD, PKIG, PLAU, PWP1, RNF166, RPL23, RSPH1, SIRT5, SLC22A13, SLC26A5, SLC26A6, SMPDL3B, SNX6, TAF4, TLR9, TNKS2, TRIM69, TSC1, USP30, WNT5A, ZFP36L1

Column: NIHMS1554664-supplement-Sup_DataSet_4.xlsx-GO_PD_FB-Unnamed_119
Genes (53): AEBP1, ANKRD26, ANP32B, ANXA11, AQP5, ATF7, BMP10, BPGM, C3, CCL11, CDKN1C, DOCK4, EFNA4, ELOVL3, EPM2AIP1, EPO, F12, FBXW5, FBXW8, HCRTR1, HYAL1, INHA, INS, ITPR2, KNG1, LY6K, MAP2K2, MAP2K6, MAP3K7, MCMBP, MED18, MEI4, NHLRC1, NKX3-1, NMNAT1, NQO1, NQO2, ODAD1, PCGF6, PPP1R1B, RAPGEF1, SECISBP2, SERPINA10, SETDB2, SMAD3, SNAP25, SNUPN, SYNE3, TAPT1, WNT3A, WNT9B, WRAP73, ZFP91

Column: NIHMS1554664-supplement-Sup_DataSet_4.xlsx-GO_PD_FB-Unnamed_120
Genes (51): ADIPOQ, APOE, BCCIP, CDK1, CHN1, CNTROB, CST8, CXCL3, DAG1, DVL3, ETS2, FGF8, FOSL1, FOXP1, GH1, GHSR, GOT2, GPAM, GPRC5B, HRG, ITGB4, KAT7, LAMTOR3, LDB1, LRRK2, MYC, MYO1D, NANOS2, NDFIP1, NHLRC1, PDPK1, PHF13, PKIA, PMEPA1, PPARG, PPP2R1A, PPT1, PTGIS, RABGEF1, RIPK3, SEPTIN7, SERPINF2, SLC1A7, SP3, SQSTM1, SYT4, TALDO1, TLE4, TWF2, UBR1, USP15

Column: NIHMS1554664-supplement-Sup_DataSet_4.xlsx-GO_PD_FB-Unnamed_121
Genes (51): ACTL6A, AKAP13, B4GALT4, BAIAP2, BCL2L1, CBX3, CDK5R1, CDK5RAP3, CLDN1, CREB3L1, CXCL5, DLG4, DSG1, EDF1, EFNA4-EFNA3, EPB41L5, EPHB1, FAM162A, GADD45G, GATA6, GRB2, IGF2, INHBA, LRP5, MAD2L2, MAP3K8, MAPK10, MBD5, MDM2, MED10, MET, MLLT1, PARP10, PCK1, PDCD6IP, PENK, PHLDA2, PRMT1, PSMF1, RACGAP1, RIPK1, RNF222, RUNX2, SELENOS, SIAH1, SIX2, STAT5B, TDRD7, USP6, VSTM2L, ZER1

Column: NIHMS1554664-supplement-Sup_DataSet_4.xlsx-GO_PD_FB-Unnamed_122
Genes (50): ACVR1, AKAP13, B9D1, BMAL1, CASP9, CDC20, CEP85, CLTA, CSTL1, DHTKD1, DKK1, DSC1, DUS2, DVL1, FBXL22, FLII, FSCB, GATA2, GFER, HIF3A, HINT2, HOXB13, LIAS, LMOD2, MAS1, MTCH1, OR5T1, PDLIM1, PI4K2A, PIK3R5, PKIA, PPARG, PPBP, PRKAG1, PTEN, PTPN2, RAPGEF2, REEP2, SERPINI2, SH3BP4, SHANK3, SLC15A2, SUPT5H, SYNE3, TEKT4, UBE2Q1, USP37, WNT1, WNT4, ZGLP1

Column: NIHMS1554664-supplement-Sup_DataSet_4.xlsx-GO_PD_FB-Unnamed_123
Genes (49): ACTL6A, ARHGAP35, ARHGEF11, ARRB1, BCCIP, BMP2, BMP4, C1QTNF12, CCL7, CCND1, CD36, CDC42EP4, COL7A1, CST11, CXCL1, EBF2, EPO, FBXL13, FEZ2, FMOD, FOXD1, GATA3, GSC, HDAC3, ICA1L, IGSF22, IRF4, ITGA4, KAT2A, KRAS, KRT19, LATS1, MAD2L1BP, MLST8, NEK2, NLN, P4HTM, PIWIL2, POR, PRKACB, PRKAG1, RHOD, SERPINF1, SESN2, SETD2, SLC2A4, SLC6A20, TOPORS, ZFYVE27

Column: NIHMS1554664-supplement-Sup_DataSet_4.xlsx-GO_PD_FB-Unnamed_124
Genes (50): ADARB1, AIMP1, ARRB1, ASB16, BCL6B, BECN1, BMP2, CASP1, CCL2, CD1D, CHORDC1, CHST3, CKS1B, CLDN7, CSNK1A1L, CTNNA3, CTR9, FLRT3, GAD1, GATA2, GDF15, GDF9, GNAT2, GPS2, HEXIM2, IDH2, IFT57, JUP, LNPK, LURAP1, MC3R, MED6, NEURL1, NSL1, NUP85, PGP, PHLDA2, PYGO2, RAB33B, RRAS2, RTN4, SH3BP5, SLC9B1, SMURF1, SUFU, TANK, TBC1D5, TMBIM1, TUBB3, UNC119

Column: NIHMS1554664-supplement-Sup_DataSet_4.xlsx-GO_PD_FB-Unnamed_125
Genes (49): ABAT, ABRA, AMD1, APCS, ASCL2, CCL8, CD1B, CDK7, CKAP4, DZIP3, EML2, F2, FMNL1, FRMD3, GFI1, HAP1, HIPK3, HNRNPAB, HP1BP3, IL15, IVD, JUP, LLGL1, LRRC4B, MAP2K5, MAP3K10, MED13, MTOR, NGF, NQO2, OVOL2, PKIG, PRDM5, PRDX5, PRKN, PSMD14, RAB5A, RNLS, RYK, SLAIN2, SLC25A32, SLC9B2, SMC3, STAG1, STAM, SYVN1, TACR1, WNT2B, ZFPM1

Column: NIHMS1554664-supplement-Sup_DataSet_4.xlsx-GO_PD_FB-Unnamed_126
Genes (49): ACSL3, ADSS1, C1QBP, CCL1, CCL13, CCNH, CTSC, DGKQ, EGLN3, FAM110A, FLRT1, FN1, FOLR2, GDF5, GNGT1, GNMT, GRM5, HCLS1, HTRA2, IL3, IRS2, LEF1, LEP, MADD, MYOZ2, OR56A4, PPARA, RAB1B, RAC1, RAP1GAP2, SOCS3, SPINK1, SPINK5, SRPK2, TBXT, THBS1, TOR1A, TRAF7, TRIM37, TSN, UBA52, UBE2B, VPS25, YARS1, ZBTB4, ZFYVE28, ZNF281, ZYG11A, ZYG11B

Column: NIHMS1554664-supplement-Sup_DataSet_4.xlsx-GO_PD_FB-Unnamed_127
Genes (48): ATF3, ATF4, BCL2L10, BRCA2, CD81, CEP164, CHPF, CLOCK, CPEB1, CSF2, CTBP2, CXCR2, DMAP1, ENTPD5, EPHA7, FES, FN1, FSCN2, GRIN2A, HACL1, HSF1, ID1, IL2RA, IQUB, KPNB1, MAP2K1, MAP2K6, MED31, MRAP2, NAPEPLD, NEK6, NFE2L2, NGB, NUP153, PIK3R1, PPARA, PPP1R1B, PRCP, PZP, RAF1, SHH, SMCR8, TBC1D14, TCAP, TRIM58, TUBGCP3, UBE2V1, USP20

Column: NIHMS1554664-supplement-Sup_DataSet_4.xlsx-GO_PD_FB-Unnamed_128
Genes (48): AFAP1L2, AGAP2, AGT, AJUBA, CD300LG, CEP126, CLDN5, CSF1R, DEFB1, DHFR, DNAJC13, DUSP16, EN1, ENO4, ENTPD5, ERCC5, ESPN, FMO5, FZD6, GDAP1L1, GDF9, GNA12, GPS2, HCAR2, HCLS1, HSPE1, KAT2A, KLHDC8A, LAMTOR3, LEF1, LGALS8, MAGEL2, MC2R, METTL21C, OPRL1, PIN1, PODNL1, PRKAA1, PSMB7, SBDS, SH3PXD2B, SLC18A2, SMARCD2, SPX, TOM1L2, ULK1, VPS4B, WFIKKN1

Column: NIHMS1554664-supplement-Sup_DataSet_4.xlsx-GO_PD_FB-Unnamed_129
Genes (47): AK3, AKT3, ANXA7, BIRC6, C5AR2, CAPRIN2, CD27, CDKN1B, CGGBP1, CHI3L1, CTHRC1, CXCL10, DLGAP5, DTX3L, EGLN3, ETS1, FAIM2, FMNL1, GCH1, GRB2, HMG20A, KAT2A, KPNA2, MAPK10, MAPK15, MLH3, MTRR, MYC, NPBWR2, OR13F1, PDE4B, PPARG, PPM1E, RANGRF, RGS22, RNF149, RPL41, SHPK, SHTN1, SLC6A5, SUN1, TNFRSF11B, VIL1, WDR5, WFIKKN1, WNT10A, ZFP36L1

Column: NIHMS1554664-supplement-Sup_DataSet_4.xlsx-GO_PD_FB-Unnamed_130
Genes (46): ADH7, AMN, BRWD1, CBFA2T3, CHST8, DCST1, DDC, DHCR24, EDNRB, EGLN1, FBXW7, GAS6, GPS2, HNF1A, HSPA2, IFI16, IFNA5, IGSF22, IL25, IL33, IRAK2, ITGAV, KLHL17, KRT18, MTSS2, NPM1, NUP214, OGDHL, PDGFRA, PHF12, PML, PROX1, PRSS37, PTPN11, PTPN6, RASL11B, RXRA, SDHAF3, SKIC8, SLAIN2, SLC9B2, SLF2, STYXL1, VCP, YWHAG, ZFP36L1

Column: NIHMS1554664-supplement-Sup_DataSet_4.xlsx-GO_PD_FB-Unnamed_131
Genes (46): ACTG1, AMER2, APOA1, ARAP1, CEP97, CHD4, CMTM5, CRYAB, DUSP1, DYNC2I1, EPHB2, EPOR, ESCO1, ETS1, GALR1, GALR3, GPNMB, HDAC2, HRH1, IFNA16, IKZF1, KBTBD8, KCNA5, LMO2, MCEE, MMACHC, NGF, NKX6-1, NOL3, PARK7, PPARGC1A, PTTG1IP, RAPGEF2, RIN2, RIPK1, RPE, RTP4, SACK1H, SOCS6, SPINK2, STEAP1, TMEM201, TPD52L1, TWSG1, VAMP1, VDAC2

Column: NIHMS1554664-supplement-Sup_DataSet_4.xlsx-GO_PD_FB-Unnamed_132
Genes (46): ACTN4, AK8, AP2A1, ARHGEF11, ARRB2, AUNIP, CAV3, CBX4, CD320, CDK4, DACT1, DGKZ, DUSP26, GJB3, GLIPR1, GNMT, GREM1, HAVCR2, HESX1, HTATIP2, ISG15, KIDINS220, LBP, MADD, MAK, MICAL2, MSX2, MYBPC1, NRP2, PKIA, PNP, POT1, PRKD1, RCHY1, RPL10A, SASH1, SCN2A, SEMA4D, SNX6, SPDYE4, STAMBPL1, TACSTD2, TMEM184A, UCHL5, USP20, ZPR1

Column: NIHMS1554664-supplement-Sup_DataSet_4.xlsx-GO_PD_FB-Unnamed_133
Genes (46): ASPDH, BARD1, BMP1, C15orf62, CCL21, CD81, CDKN1C, CEP85L, CHEK2, DCSTAMP, DTX3L, EPO, F3, FERMT3, FRAT1, GJB5, GLO1, GRIN3A, HMGB1, ITGB1BP1, JHY, LDHA, LDLR, LMBRD1, LPXN, MAPK14, MEN1, MYO18A, NF2, NKX2-1, NT5E, P3H4, PMAIP1, PRKRIP1, SEC16B, SEPTIN9, SLC15A4, SOCS5, SPACA9, SRC, STARD13, STING1, TAOK3, TLR4, TUBGCP6, ZNF148

Column: NIHMS1554664-supplement-Sup_DataSet_4.xlsx-GO_PD_FB-Unnamed_134
Genes (46): ADA, ADRA2A, AGAP3, AKT1, APOE, ARAP1, ARRB1, CCND1, CDK10, CDK5R2, CHORDC1, CIB1, COX4I2, DMRTC2, DRD1, ENPP1, FBXW12, GATA4, GDF1, GDNF, GPR84, IL12A, ILK, INO80, LRRC4, MASTL, MB, MCM3, MDFIC, MYO6, NAXD, PARVB, PTPN22, SDS, SERPINC1, SERPINE2, SLC35B3, STK38, SUN5, TEK, TFAP2A, TRPV4, UBAP1, UGT1A1, USP8, ZNF589

Column: NIHMS1554664-supplement-Sup_DataSet_4.xlsx-GO_PD_FB-Unnamed_135
Genes (46): ANAPC10, AOAH, APC, ARPP19, ARRB1, BGLAP, BIRC2, CCND3, CEP126, COPS4, DOCK1, EEF1E1, FOXQ1, GDF15, GREM1, IFT140, IL13, KLF4, KNSTRN, KPNA7, LARS1, LDB1, LTBR, MAP3K7, MARCHF8, MAS1, MTO1, MTOR, MYBPC1, NLRP12, PTK2B, QARS1, RAB23, RAB3B, RAMP2, RHOF, RPEL1, RPS6KA1, S100A13, SDCBP, SHC4, SIRT3, SVIL, TEKT1, TEX14, ZNF568

Column: NIHMS1554664-supplement-Sup_DataSet_4.xlsx-GO_PD_FB-Unnamed_136
Genes (46): AGAP2, AIP, AMN, ARL6IP1, BCL10, BMPR2, CCN2, CDKN2D, CEP72, CXCL10, CXCL9, DUSP22, EVL, FSHB, GCM1, GRIN2B, HS3ST3B1, IL10, IL26, ITPR1, L3MBTL3, LILRB2, LRRC15, LRRK2, MARCHF8, MICAL1, MTUS1, MYO1C, NCAPH, NFIL3, NPAP1, NRG3, PDXP, PIK3CA, PRDM16, RAF1, SEMA4A, SEPTIN2, SLC27A2, SLC35B4, SMAD3, SORL1, TAOK3, TRPV4, VAV3, WDR20

Column: NIHMS1554664-supplement-Sup_DataSet_4.xlsx-GO_PD_FB-Unnamed_137
Genes (45): ACTR8, AGT, ANG, ASCL1, CCN1, CDK4, CDKN1B, CDKN1C, CDX2, CKS1B, CXCL11, DAPK3, DOCK2, DYNC1H1, EGLN1, EIF6, FOXF2, GCNT2, HPS6, IQGAP1, KBTBD6, KLF4, KPNA4, LCMT1, MAFB, MAPT, MND1, MTF2, MYL4, MYO18A, NPFF, NUP98, PRKAA1, PRPF40A, RAMP2, SGO1, SLC22A13, SLC25A19, SLC7A11, SPART, TACR3, TWIST1, USP3, VEGFA, WDR35

Column: NIHMS1554664-supplement-Sup_DataSet_4.xlsx-GO_PD_FB-Unnamed_138
Genes (44): APAF1, APOC1, ARHGAP32, B2M, CAB39, CCN3, CCNG1, CDC16, COPS3, CUL5, CXCL8, GABARAP, GAD2, GCGR, GLIPR2, GNAL, IGFBP6, INS, ITGAX, LYN, MAP3K12, MEN1, PAX8, PDE2A, PDS5A, PEG10, PLXNB2, PODN, POSTN, POU2AF1, PPARG, PPP1R1A, PTPN1, S100A8, SAXO6, SETDB1, SNCG, SRC, TAF8, TBCCD1, TPD52L1, TPM2, WNT3A, ZNF219

Column: NIHMS1554664-supplement-Sup_DataSet_4.xlsx-GO_PD_FB-Unnamed_139
Genes (44): ADCYAP1, ADGRB3, AP2A1, ARNT, ARRB2, BST2, CDC42SE1, CEBPA, CHP1, CMTM8, DBNL, E2F7, FST, GAPDH, GNA14, GRHPR, HTT, LOXL2, LPAR1, MAP1S, NIT2, PGK2, PKIB, PKN1, PPP1R3G, PPP2CA, PSMD9, RAMP1, RB1, RCSD1, RNF187, SASH1, SH3BP5L, SLC19A1, SLC5A8, SNX20, SPACA3, ST3GAL3, TAF1L, THBS1, TMEM88, TNFRSF10B, WNT9A, YAP1

Column: NIHMS1554664-supplement-Sup_DataSet_4.xlsx-GO_PD_FB-Unnamed_140
Genes (42): AGAP2, ALDH1B1, ARRB2, CCNB1, CCNE2, CD320, CEP70, CSTA, ELK3, FGF1, FZD4, GNAQ, HSPD1, IFNB1, KIF13B, LPAR1, LRP4, LRRK2, MAPKBP1, MROH2B, MTOR, NR4A1, ODAD3, OPRM1, PDPK1, PPP1R3E, RBPJ, RFWD3, RSPH4A, SAG, SMAD6, SMYD2, SP2, SSTR4, STAT5A, TMC6, TP53, TUBGCP2, TXN, USP44, VPS16, ZWINT

Column: NIHMS1554664-supplement-Sup_DataSet_4.xlsx-GO_PD_FB-Unnamed_141
Genes (42): ACVR1C, APOD, ARHGEF15, ARL6IP5, ARRB2, ATP10A, ATP5IF1, AVPR1B, AXIN2, BSG, CAMKMT, CEP85, CKS2, CNOT2, CYP19A1, DAB2IP, DGKI, FBXO5, FEM1A, FOXK2, GTF2B, HNF1A, KAT2B, KLHL30, MACROH2A1, MAPK14, MMACHC, MYBPHL, NKX1-1, NUP62, OMD, PDZK1, RAB31, RGS8, SCG2, SFN, SPRY2, TNFSF10, TPMT, TRPM2, VHL, ZNF668

Column: NIHMS1554664-supplement-Sup_DataSet_4.xlsx-GO_PD_FB-Unnamed_142
Genes (42): AGO2, AKR1C3, CCL11, CHAD, CSNK1E, CTNND1, CUL9, DUOX1, DUSP22, E4F1, EIF6, FAM170B, HTR2B, IDUA, ING4, LATS1, LBX1, LDHA, LRRTM4, MAP3K7, MYBPHL, MYH4, NAT8, NMUR2, NOTO, NSG1, OBSL1, PDGFRB, PPM1B, PRKAR2A, RECK, ROR2, SH3BP5, SH3GL1, SLC22A1, SLC2A5, SMAD4, SNCA, TLR4, TMEM129, TP53, USF1

Column: NIHMS1554664-supplement-Sup_DataSet_4.xlsx-GO_PD_FB-Unnamed_143
Genes (40): AMHR2, ASCC1, ATN1, C1QTNF4, CACNA1A, CD53, CDK5R1, DAB2IP, DMTN, EDN3, ETS1, FEM1B, FGF2, GNAI2, INS, IQCF1, KAT2B, KCNA2, KLHL41, KYAT3, LRRC4B, METTL21A, MTOR, NSG2, PATL2, POM121, PROK1, PSMB6, RIPK1, RSPO1, RXFP2, SDC4, SENP6, SFRP2, SLC34A1, SPINK4, TBC1D4, THAP11, TPST2, VEGFA

Column: NIHMS1554664-supplement-Sup_DataSet_4.xlsx-GO_PD_FB-Unnamed_144
Genes (38): AOX1, ARRB1, CD247, CTNND2, DAB2IP, EPHB2, FCER1G, FCGR2A, GDF11, GLIPR1L1, HMGCR, IFT57, IL16, IPO4, ITIH5, LEF1, MAD2L1BP, MPST, NANOG, NSMCE1, PDCD10, PLCG1, PPP1R1B, PSMA5, RAB11FIP4, RBM14, SLC25A22, SMCR8, SNCA, SOD1, SORL1, STX8, TARBP2, TNFAIP8, TTK, UBQLN1, XCL1, ZBTB5

Column: NIHMS1554664-supplement-Sup_DataSet_4.xlsx-GO_PD_FB-Unnamed_145
Genes (38): ACTR1B, ACVR1B, ACVR1C, ASCL1, CDH2, CEP72, CHMP4A, CSNK1G2, CSRP1, DEGS1, DUSP5, E2F6, FGF1, GARNL3, GRK5, HAUS8, HCFC2, HILPDA, IDH1, IL17D, KCNJ10, KLHDC3, NEK1, NF1, NPFF, PODNL1, RREB1, SETD7, SOCS4, SPACA4, TRPM2, TST, TTBK1, UBB, UBE2E3, USP21, WNT5A, XCL2

Column: NIHMS1554664-supplement-Sup_DataSet_4.xlsx-GO_PD_FB-Unnamed_146
Genes (37): AKT1, CCL19, CD14, CDKN2A, CHAC1, CHMP1B, CNIH4, CPEB2, DYNC1LI1, EFNB2, EREG, GSTM1, HADH, HOXB9, ITGB6, KIF20A, KIF3A, LONRF2, MAP2K5, MDM2, MINDY1, MSTN, NSD3, PAK2, PI3, PJA2, PPFIA3, PRKAR2A, RB1, RGPD4, SCUBE1, SERPINF1, TAF7, TDP2, USP15, WWC1, ZEB2

Column: NIHMS1554664-supplement-Sup_DataSet_4.xlsx-GO_PD_FB-Unnamed_147
Genes (37): ARRB1, BBS4, BMP4, CAPZA3, CCDC88A, CDO1, CEP43, CEP70, CLCF1, CNBP, EGLN1, GPS2, GSN, GSTM3, INSR, KBTBD2, KIF25, KPNA5, MAK, MAPKAPK3, MCL1, NDUFA9, NPM1, PDGFRB, PLA1A, POLE3, PTPN11, RGS3, RPS27A, SLPI, SOX7, TCF12, TGFBRAP1, THBS1, TUBG1, VAV2, WNT9A

Column: NIHMS1554664-supplement-Sup_DataSet_4.xlsx-GO_PD_FB-Unnamed_148
Genes (37): ADAMTS13, ADAMTS18, ANGPTL3, ARHGAP20, ASXL2, BMP4, BRIP1, CCT4, CIMAP1A, CNPPD1, DIAPH1, DUSP6, FBXW10, GAMT, GTF2A2, IFNW1, IPO9, KAT2B, MCC, NCOA7, NKX2-1, PDCD10, PRKAG1, RHOD, RPLP1, RPS3, SDSL, SLC17A8, SNCA, SOX9, TAF5, TCL1B, TP53BP2, TPP2, UCN2, WFDC3, ZFPM2

Column: NIHMS1554664-supplement-Sup_DataSet_4.xlsx-GO_PD_FB-Unnamed_149
Genes (37): ADCYAP1, ARHGAP29, BCL2L11, CALR, CD36, COPS7B, CXCL14, DRC9, DUSP5, GAS6, GATA4, GREM2, HSPBP1, IL1B, KAT14, LHFPL2, MARCHF3, NCAN, NFXL1, OVOL2, PARP1, PELI3, PPARD, PPP1CB, PTEN, SEMG2, SLC2A8, SLC47A2, SPRN, STK25, SUOX, TARBP2, TREML1, TXNDC9, VPS4A, WNT5A, ZFHX3

Column: NIHMS1554664-supplement-Sup_DataSet_4.xlsx-GO_PD_FB-Unnamed_150
Genes (37): ACSBG2, ADIPOQ, CAST, CHEK1, CLK3, CSAD, DAZAP2, DCTN4, DLX1, DNAH1, EFCAB7, FEM1A, GATA6, GNAI2, ID1, IQGAP2, IRX1, ITM2C, LAMTOR2, LAT, MYC, PDPN, PLCE1, PPP1CA, PREB, RB1, REP15, RSPO3, SEMG1, SKIL, SLC1A4, SLC36A4, SPINK5, UBE2C, USP53, XRCC3, ZNF451

Column: NIHMS1554664-supplement-Sup_DataSet_4.xlsx-GO_PD_FB-Unnamed_151
Genes (37): ARHGAP24, ARL8B, C3, CATSPERE, CCL13, CFC1, CPEB2, EEF1AKMT1, EFNA5, FGF2, FHL5, GADD45A, GNA12, ITM2B, MAPKAPK3, NGF, OR56A1, ORC2, PAM, PPME1, PRKCD, RANBP17, SKP2, SLC6A3, SNCA, SORD, STAT5A, SULT4A1, TNKS, TP53, TTL, TUBGCP3, UBE2O, VPS37D, WARS1, WNT3A, ZNF692

Column: NIHMS1554664-supplement-Sup_DataSet_4.xlsx-GO_PD_FB-Unnamed_152
Genes (37): ALMS1, ANXA1, ANXA5, ATPSCKMT, BOK, CCL20, CCN3, CENPA, CRH, CST8, EDNRB, FAM13A, HDC, IGF1R, IPO7, JUP, KATNBL1, LRRC19, MAPK8IP3, MED23, NLRP12, PCID2, PTCHD3, RASA1, RGS2, RHOJ, RNF152, SH3RF1, SLC25A42, SLC30A5, SLC35D2, SMAD4, TLR2, TNFSF15, TNIP1, TWF2, ZNF217

Column: NIHMS1554664-supplement-Sup_DataSet_4.xlsx-GO_PD_FB-Unnamed_153
Genes (36): ADM, APC2, ARIH2, BECN1, BMP8A, CCDC172, CDCA8, CEBPB, CLVS1, DMRT1, DNAJC27, DOK3, ETFA, FZD4, GABRB2, GGT7, GMNN, ITGA2, KDELR2, MACF1, MAPK15, MBIP, MGARP, MINDY3, NODAL, NUP62, PDE6H, PIF1, PROX1, PSMF1, RAP1GDS1, SIGLEC10, SOCS3, TAOK3, WRAP73, WTIP

Column: NIHMS1554664-supplement-Sup_DataSet_4.xlsx-GO_PD_FB-Unnamed_154
Genes (36): ACSS2, BCAS2, CARM1, CCDC88A, CEP162, CERS2, CIB1, CSN2, CSTL1, DDIT3, DLGAP5, DUSP6, F2RL1, GLYR1, GPHA2, HINFP, IFNL2, MTHFS, NCKIPSD, NUMA1, PDPK1, RGS3, SLC25A41, SNX18, STAR, STK11, STK25, STOM, TBX18, TRPC6, UBC, UBE2N, VIL1, VIPAS39, WBP2NL, XDH

Column: NIHMS1554664-supplement-Sup_DataSet_4.xlsx-GO_PD_FB-Unnamed_155
Genes (36): AAMP, ADRA2A, CABCOCO1, CASP1, CEP350, CHMP3, CREG1, CST11, CTSV, DUS3L, DUSP10, FAM3B, FLRT2, GIT2, HAND1, HSPA2, INO80C, KLKB1, MAP3K12, NLRP3, NTRK2, OR5T1, OVOL1, PHB2, PPP1R1A, PPT1, PROP1, RAP1A, RNF135, SSX2IP, SULF1, SURF4, TADA1, TMEM150B, TNFAIP3, TP53

Column: NIHMS1554664-supplement-Sup_DataSet_4.xlsx-GO_PD_FB-Unnamed_156
Genes (35): ACLY, AP2A2, ATP6V0A2, BTBD10, CDC20, CKAP2, DRD3, FAF1, GDF3, GPR17, GRTP1, KDR, LAMTOR2, MARK1, OTULIN, PCID2, PDPK1, PIN1, PKD2, PKIB, PLOD2, POM121L12, POU2F1, PTPRJ, RANBP6, RELA, RPTOR, RUVBL1, SDCBP, SHH, SIAH2, SIRT3, SLC25A18, SUB1, THBS1

Column: NIHMS1554664-supplement-Sup_DataSet_4.xlsx-GO_PD_FB-Unnamed_157
Genes (35): ABAT, ACVRL1, AGT, AKT1, ARNT, ASB18, ATM, BICD1, BNIP2, CCND2, CSF1, CTDNEP1, CTDSPL2, FLCN, GADD45A, GP1BA, INSM1, LAMTOR1, MCCC2, NEK2, ODF2, PHLDB2, PKMYT1, PPIL1, PPOX, PRDX5, S100A9, SMO, SV2B, TBK1, TOM1L1, UCHL1, WRAP73, WWC1, YWHAZ

Column: NIHMS1554664-supplement-Sup_DataSet_4.xlsx-GO_PD_FB-Unnamed_158
Genes (35): APOE, ARHGEF2, ATP6V0A2, BCL2L12, CBLC, CCL28, CDK5RAP2, CENPF, CHSY1, FZD6, FZD8, HCRTR2, HYOU1, IFI16, IFNE, IQGAP1, KAT6B, KDR, MINK1, MS4A3, PARP1, SERPINE2, SLAMF1, SLC25A10, SLIT2, SOCS1, TAF1A, TCERG1, TGFB3, THBS1, TMBIM6, TTC3, USP43, ZBTB4, ZPBP2

Column: NIHMS1554664-supplement-Sup_DataSet_4.xlsx-GO_PD_FB-Unnamed_159
Genes (35): ACP4, AIM2, AVPI1, BCAN, BRPF1, CAP1, CARD14, DEFB132, DOCK7, GLIS1, HAX1, IFI6, IFNA10, IFT46, INKA1, IRF7, ITPR1, MFHAS1, NENF, OR56A4, OTUD6B, PML, PTH, SGSM2, SMAD6, SPAG8, SPRY2, SYK, TBL1XR1, THNSL2, THRB, TLR2, TUBGCP6, UBE3A, ZNRF3

Column: NIHMS1554664-supplement-Sup_DataSet_4.xlsx-GO_PD_FB-Unnamed_160
Genes (35): ARHGDIA, ATP6V0C, CAMSAP2, CAPN7, CCN2, CHAD, CLEC1B, CYP1A1, DCTN3, DUSP1, EMILIN1, FABP1, FBXL7, FZD2, GADD45A, GADL1, HOMER1, HYAL3, IL40, LIF, MAGI1, MMACHC, NDUFC2, NOTCH1, NR1D2, NRG3, PARP1, PAXIP1, PZP, RPL11, RPTOR, SLC35F3, SORL1, TFDP2, USP25

Column: NIHMS1554664-supplement-Sup_DataSet_4.xlsx-GO_PD_FB-Unnamed_161
Genes (35): ADAM8, AUTS2, BHMT2, CASP3, CBR4, CPEB2, DCLRE1B, DPYSL4, DRD1, DUSP10, FGF23, FRAT2, GPR15LG, HES6, HPS6, KAT2B, KCNJ11, MAP7D1, MSTN, MVB12B, NOL3, NUMA1, PPARG, PPIG, PROP1, PSMG2, RTN4RL1, SERPING1, SOD1, TBCD, TNFSF11, TRAF2, UBE2G2, UCHL1, USP16

Column: NIHMS1554664-supplement-Sup_DataSet_4.xlsx-GO_PD_FB-Unnamed_162
Genes (35): ADAM8, AKT1, AP2A1, ARRB1, BABAM2, CHRM5, CILP, CTBP1, DLC1, DNAJB13, DRD2, EVI5L, HEXIM1, IFNA2, ILK, INO80, ITGAV, KCNIP3, LIMD1, LPCAT1, LRTM1, MAP2K5, MYOCD, NR2F1, PEMT, PTK2B, SERPINF1, SOX2, SRD5A1, SSX2IP, TGFB3, UBOX5, WDR35, WFIKKN1, WNT3A

Column: NIHMS1554664-supplement-Sup_DataSet_4.xlsx-GO_PD_FB-Unnamed_163
Genes (35): ANXA6, ARHGEF19, ASCL3, AVPI1, BDP1, BMPR1B, CCDC92, CCIN, CDC20, CNDP2, GNA14, GPER1, GRID2, KNSTRN, MAPK8IP1, MAPKBP1, MORN2, NPEPPS, NPY2R, PAM, PI15, PRKACB, PSMD4, PTPRN2, RAB25, RTN4RL2, RUBCN, SENP3, SIAH2, SLC40A1, TFCP2L1, TKFC, VIL1, VKORC1, VSTM1

Column: NIHMS1554664-supplement-Sup_DataSet_4.xlsx-GO_PD_FB-Unnamed_164
Genes (35): BCL2L11, CD109, CHP1, CNTRL, CXCR4, DIO3, DYNLT4, ENPEP, GATA6, GCHFR, GNAQ, GSTT2B, GTF2H2, HIP1, HMGB1, KLHL32, LEF1, MYPOP, NIPSNAP2, NUSAP1, PDCD4, PLPBP, PROK1, PSMB4, RGS5, RUVBL2, SERPINF2, SGO1, SMYD1, STARD13, TAF6L, TCN2, TEK, VAMP4, VCP

Column: NIHMS1554664-supplement-Sup_DataSet_4.xlsx-GO_PD_FB-Unnamed_165
Genes (34): COL3A1, CXCL13, DEAF1, EPHA1, FAM3C, FBN2, FCER1G, FHL2, GLUD1, KIF23, LAX1, LOXL2, MAP3K21, MAU2, NEK6, NR4A2, NR6A1, PARP9, POR, PPP3CA, PRDX3, PRKAR1B, PRKN, PSMC2, PTPRO, RGS16, RPS6KA4, SERPINA5, SLC29A3, STMN1, TNFSF11, TP53, ZFP91, ZNRF3

Column: NIHMS1554664-supplement-Sup_DataSet_4.xlsx-GO_PD_FB-Unnamed_166
Genes (35): ANXA3, ATF2, CATSPER4, CDC16, CDKN2C, CYB5R1, DRD3, GFI1, GHRL, GTF3C5, HAUS2, HIC1, IFNL3, INHBE, JOSD2, LRRC66, MICAL2, NEK2, NOG, P2RY12, P4HA3, PEX5, RAG1, RNF222, ROCK2, RPS27A, SCAMP5, SLC25A27, SLC52A2, SMAD4, SORBS3, SPINK2, STXBP5L, TERF1, VPS4B

Column: NIHMS1554664-supplement-Sup_DataSet_4.xlsx-GO_PD_FB-Unnamed_167
Genes (35): ADORA2A, ALKAL2, ATAD3B, BCL9, CALHM1, CDKN2B, DGKQ, DPY30, ETS1, FZD1, GP9, GRID2, HSD17B4, IL27, INPP5F, KREMEN1, LEF1, NEK9, NUP58, PKN1, PMAIP1, PTK2B, RETREG1, SENP3, SIAH1, SLC39A5, SLIT2, SMAD3, STAG1, STK31, TGIF1, TM7SF2, TUBGCP2, TUBGCP4, ZEB1

Column: NIHMS1554664-supplement-Sup_DataSet_4.xlsx-GO_PD_FB-Unnamed_168
Genes (35): ACVRL1, ADRA1A, AKT1, ANGPT1, ANKRD1, ANXA1, CAMSAP2, CDKN2A, CDKN2D, CEP85, CKS2, FBXL22, GSTM1, IFNA1, INCA1, ITGB2, IWS1, ME3, MSC, NKX3-1, OTULIN, P2RY1, PDE6H, PDGFC, PRRX1, RMDN3, SLC36A3, SLC48A1, SPINK14, SSTR1, TBCK, TTLL5, UBXN1, WNT9B, ZNF703

Column: NIHMS1554664-supplement-Sup_DataSet_4.xlsx-GO_PD_FB-Unnamed_169
Genes (35): ACAD8, ACE, ALKAL1, C1QTNF2, CD27, CHMP2A, EDN3, EGLN3, FADD, FAM3D, GSTM5, IAPP, IQGAP2, KIF11, LRRC4C, NBEAL2, NOTUM, P2RX4, PARK7, PKD2, PML, PYGO2, SLC36A2, SRP14, TCF7L2, TCP1, TOPORS, TXNDC8, UBA52, UBASH3B, USP24, WNT3A, WTIP, ZBTB7A, ZFPM2

Column: NIHMS1554664-supplement-Sup_DataSet_4.xlsx-GO_PD_FB-Unnamed_170
Genes (35): ARL3, ATP1B1, BST2, CALM3, CDKN1A, CHMP1A, CPTP, DNAH7, EGFR, ENPP3, EPHB1, FGG, GMFB, GSTM3, IGF1R, IL31, LGALS9, MAPK8IP1, MASTL, MITF, MYSM1, NCSTN, OR13F1, PCSK6, PRR5L, PTPRJ, QDPR, RASA1, SMURF1, TAF5, TMBIM6, TMEM225, WDR77, YEATS2, ZFPM1

Column: NIHMS1554664-supplement-Sup_DataSet_4.xlsx-GO_PD_FB-Unnamed_171
Genes (34): ACVR1B, ADRM1, ARHGAP26, ARNT, BMP4, CCDC77, CCL27, COL4A3, DZIP3, FCGR3B, FGB, FOXS1, FURIN, FZD1, HCRTR1, HDAC1, INKA2, ISCA1, KIF20B, LATS2, MEAF6, MTA2, PAK1, PLEKHM1, PSMC3IP, PTGER1, SERPINA10, SLC18A3, SPINK9, SUV39H2, TMEM198, UBE2B, USP1, WNT3A

Column: NIHMS1554664-supplement-Sup_DataSet_4.xlsx-GO_PD_FB-Unnamed_172
Genes (34): AGT, BRAF, CEP89, CRADD, CXCR4, DRD2, DVL3, FABP9, FZD9, GON4L, GPD1L, HBA2, HECW2, HIP1R, IFNA7, IL1B, MICAL1, NEK6, NLRP3, NPEPPS, PDCD4, PEX11B, PIGR, PIK3CD, PJA2, PKLR, RABGEF1, SENP2, SPRED2, TCF7L1, TGFB1I1, TLR9, TSHZ1, WARS1

Column: NIHMS1554664-supplement-Sup_DataSet_4.xlsx-GO_PD_FB-Unnamed_173
Genes (35): ABRAXAS1, ADGRB2, ARHGAP18, BMP2, CALM1, CENPE, CKLF, CSNK1D, CXCL13, CXCR1, CYP4F11, FLT3, GNL3, GNS, HCRT, HNRNPU, HTR2B, KCNB1, KDM5B, PDPK1, PIF1, PLOD2, PPP1R1C, PSEN2, PSME3, RAN, ROBO1, SHISA6, SLC6A9, TAOK2, TICAM2, TSSK2, VPS4B, ZNF746, ZYG11A

Column: NIHMS1554664-supplement-Sup_DataSet_4.xlsx-GO_PD_FB-Unnamed_174
Genes (34): ACOXL, CD109, CHST5, DNAL1, EDNRB, FIGNL1, FURIN, GLIPR2, GPSM2, GTF2E1, HBG2, ID3, IFNA14, JMJD1C, LRRK2, LRRTM3, MAP2K2, MBIP, MYOCD, NFASC, PINK1, POC1B, PSMD6, RAF1, RNPEPL1, RPS27A, SHANK1, TIAM2, TIRAP, TRIM59, TSSK1B, USP47, WDR82, ZBTB2

Column: NIHMS1554664-supplement-Sup_DataSet_4.xlsx-GO_PD_FB-Unnamed_175
Genes (34): ADRA2A, ATP13A2, BRI3, BTBD18, CST5, CXCL16, DBI, DR1, FIBP, GHRL, GTF3C6, HNRNPU, IFNA13, IQGAP1, ITGA1, KLF4, LIMD1, PKMYT1, PKN1, PPARG, PRDM9, RACK1, RB1, RBBP6, RGS20, SLC19A3, SLC6A17, SRC, SRD5A1, TOB1, TTLL5, VPS4A, ZBTB20, ZC3H12A

Column: NIHMS1554664-supplement-Sup_DataSet_4.xlsx-GO_PD_FB-Unnamed_176
Genes (33): ARHGAP39, BNIP2, CAMK2D, CCNA1, CDKN2D, CRIPT, CST2, DAB2IP, DACT3, EDN3, GATA6, GNAT3, GNG3, HPSE, IFNA17, IL18, ISCU, ITGB2, LRRC3C, MMS19, NOL3, NSD1, ODF2L, PEDS1, PIK3R1, RCOR3, SENP2, SERPINF1, SLC25A29, SLC30A8, THY1, TSHZ2, XDH

Column: NIHMS1554664-supplement-Sup_DataSet_4.xlsx-GO_PD_FB-Unnamed_177
Genes (34): AJUBA, ARRB2, BAP1, BBS9, C1QTNF1, CASP9, CCNA2, CEP43, CRHBP, CST1, ENPP2, IFNA4, JAK1, KIF18A, MED7, NDUFS2, NRARP, PM20D1, PROX1, PRPSAP2, SATB1, SENP8, SEPTIN12, SLC22A5, SLF1, SPINK13, SUCLA2, SUN1, UBASH3B, UBC, UBE2V1, UNC5CL, USF1, USP6NL

Column: NIHMS1554664-supplement-Sup_DataSet_4.xlsx-GO_PD_FB-Unnamed_178
Genes (34): AOPEP, APBB1, ARID1A, ARK2C, CBR3, CCN3, CD34, CDC25A, CDKN1C, CHST12, CTNND1, DCDC2C, DNAI1, DOK4, GPSM2, GRM1, KATNB1, MAGEL2, MB, MGMT, MIDEAS, PAM, PCBP3, PSMB4, REL, RGS10, RPTOR, SPINK5, SPIRE1, TCL1B, TMEM184A, TNFSF12, UCHL1, WNT4

Column: NIHMS1554664-supplement-Sup_DataSet_4.xlsx-GO_PD_FB-Unnamed_179
Genes (33): A2M, ABR, ANGPT1, APOE, APP, ARFGAP2, ARL6IP1, ASCL2, ATF6, BAAT, BMP4, CATSPERZ, CCNL2, CDCA8, DNAI1, EEF1AKMT3, EN1, EYA3, FGFBP1, GNAQ, HBA1, HGSNAT, HLCS, KCNMB1, LAMTOR5, LGR4, MIF, NCOR1, PROK2, PTGES2, RNF123, SMAD4, TAF10

Column: NIHMS1554664-supplement-Sup_DataSet_4.xlsx-GO_PD_FB-Unnamed_180
Genes (33): ADORA1, AGO4, ALAD, ANO6, CDC42EP2, CDK2, CNTF, CREB1, CSNK1E, CTBP1, EIF4A2, ERCC6, GADD45G, GAN, HBM, IL1B, KIF2B, NGF, NLRX1, OTUD4, POP5, PRCP, PRDM16, PTGES, RAB8B, RPL11, SERPINB9, SLC26A6, SQOR, STIL, TNIK, USF1, ZFP90

Column: NIHMS1554664-supplement-Sup_DataSet_4.xlsx-GO_PD_FB-Unnamed_181
Genes (33): APC, B9D2, BMP2, CBS, CCN1, CLTC, CXCL3, DUSP2, HBE1, HOXB13, HSF1, IRGM, KLF7, KMT2D, LEFTY1, MAP2K5, MAP3K7CL, NAIP, NOTCH1, NPFFR1, PRKCI, RGS18, RNF34, ROCK2, SH2B1, SIGLEC11, SLC27A1, SULT6B1, TEX22, TMX3, TUBA1B, USP49, WDTC1

Column: NIHMS1554664-supplement-Sup_DataSet_4.xlsx-GO_PD_FB-Unnamed_182
Genes (32): ANKRD1, ANP32E, ASAP1, BRIP1, CCR7, CGN, CSN2, CSNK1D, CXCL5, DOCK1, FOXK1, GDF15, GHRL, HBG1, IDH1, KIAA1586, KLF12, NCK1, OBSL1, PDXK, SERPINB12, SNAI3, SNF8, SPINK8, STIL, STRADA, THBD, THBS1, TNFSF12-TNFSF13, TRIAP1, UCN, WNT4

Column: NIHMS1554664-supplement-Sup_DataSet_4.xlsx-GO_PD_FB-Unnamed_183
Genes (30): ADM, AKT1, ANPEP, ASAP2, CYP1B1, DBI, EPHA7, FDXR, GLCE, HBD, KDM1B, KIF25, LEFTY2, MAP3K10, MYT1L, NLRP3, NRG1, OAZ3, OBSL1, PATE4, PPBP, PRMT1, PTPN11, RUNX1, SETD5, SMC2, SOX7, TERT, TRIM32, ZFYVE28

Column: NIHMS1554664-supplement-Sup_DataSet_4.xlsx-GO_PD_FB-Unnamed_184
Genes (30): ACOX1, AKIRIN2, CRCP, CTBP1, CXCL1, DNAH8, EIF2AK3, ESRRB, FGF2, GATA2, GRIA1, GRIK2, ID1, ING5, JTB, KIT, LRRC3, LRTM1, MAP2K2, NDST4, PAK1, PARP1, PPARA, RABGAP1L, SESN2, SLC26A6, SLC2A8, STX3, TIPE2, VCP

Column: NIHMS1554664-supplement-Sup_DataSet_4.xlsx-GO_PD_FB-Unnamed_185
Genes (30): ADAR, ADORA1, ALB, ANXA3, AQP1, ATP6V1E2, BBS2, BRAF, CA4, CABP1, CDK5RAP2, CEP170, CYCS, DRD2, DYNLRB1, F2, GDF7, LATS1, MICAL1, MITF, OTUD1, OXR1, PAPSS1, PKNOX1, PLA2G5, RASGRP3, RYK, SLIT2, SUPT7L, TET2

Column: NIHMS1554664-supplement-Sup_DataSet_4.xlsx-GO_PD_FB-Unnamed_186
Genes (30): ABRAXAS2, AHSG, ASAP1, ATM, BDH2, CALM2, CDK5, CEP250, CLASP2, CST9, DMRT1, F2R, FOXD3, HBB, KIF25, LDLRAP1, LEF1, LRP5, LUM, MDM2, MXI1, PINK1, PRMT2, RAB4B, RPS27A, SIN3A, SPESP1, TNFRSF19, TRAF7, UCN

Column: NIHMS1554664-supplement-Sup_DataSet_4.xlsx-GO_PD_FB-Unnamed_187
Genes (28): ACVRL1, ADPRHL1, AGT, BABAM2, CAMK2N1, CIAO1, DLX1, EML2, ETNPPL, HELT, HYOU1, KDR, KERA, LAIR1, MED27, MSX2, NUMA1, PPP1R1B, PSMC3, RAD51B, RTP3, RYK, SETMAR, SNCA, TAOK1, TNFRSF10D, TSC1, TUBGCP3

Column: NIHMS1554664-supplement-Sup_DataSet_4.xlsx-GO_PD_FB-Unnamed_188
Genes (29): ANKRD53, CASP7, CD1D, CD300A, CEP250, DLGAP5, ENY2, GRIK3, HPGD, IQGAP2, ITGB7, LCK, LIF, LRRTM1, NCEH1, NUSAP1, PMF1, RAF1, SDR16C5, SENP8, SERPINE2, SHC1, SLC5A8, SUOX, THY1, TNFRSF10C, UCN, VEGFC, ZNF140

Column: NIHMS1554664-supplement-Sup_DataSet_4.xlsx-GO_PD_FB-Unnamed_189
Genes (28): AJUBA, CD1A, COPS2, CSAD, CST6, DBF4B, DEFB1, DUSP19, DYDC1, DYNC2I1, FGF7, FOXH1, H3C13, KIF23, PKP4, PRKAA1, RAB26, RAPSN, RASA2, SAMTOR, SFRP2, TAF12, TANK, TNFAIP8, UBC, XRCC3, ZC3H12A, ZNF239

Column: NIHMS1554664-supplement-Sup_DataSet_4.xlsx-GO_PD_FB-Unnamed_190
Genes (28): ABCA3, ACTG1, ARID5A, AUNIP, BAG5, BIN1, CD1C, CER1, COPS5, CTHRC1, DYNC1LI1, ESD, GADD45G, GNAQ, GNG3, GPS2, ITPR1, NOS3, PAQR3, PML, PRKCD, SFN, SPINK7, TAF10, TAF6L, TUBGCP3, TUBGCP4, ZNF274

Column: NIHMS1554664-supplement-Sup_DataSet_4.xlsx-GO_PD_FB-Unnamed_191
Genes (28): ALDH1A1, AVPR1A, BOD1, BOK, BRDT, CD1B, CDKN2B, CHST4, DTX3L, EDNRA, EPHB2, EPO, GABRB3, IL23R, KAT5, KLF4, MARVELD3, NPY5R, PDE6D, PROS1, RAB31, SBDS, TAL1, TBCK, UBR4, USP54, ZGPAT, ZMIZ2

Column: NIHMS1554664-supplement-Sup_DataSet_4.xlsx-GO_PD_FB-Unnamed_192
Genes (28): ACTR2, ADAM8, AKAP9, ANP32B, AUNIP, BOD1, CAMK2N2, CARTPT, CD1E, CDH13, CDKN2B, CRB2, DGKI, DMBX1, GDF15, GP1BA, GRIN1, ILK, KDM1B, KRAS, NUDT7, PEA15, PHB1, RAB24, REL, RELA, SMAD3, TRIM24

Column: NIHMS1554664-supplement-Sup_DataSet_4.xlsx-GO_PD_FB-Unnamed_193
Genes (28): ACER2, ADAM17, AGAP1, AGPAT2, AKAP9, CDKN2A, CRYL1, DCDC2, ENDOG, GALNS, GNAI1, GPRC5B, HES5, KIF11, KLKB1, MAP3K10, MAPKAPK2, MBD6, MEN1, MSL2, MYC, NEUROD1, NEUROG3, NOTCH1, PDPK1, PRKCD, PRKG1, TOMM40L

Column: NIHMS1554664-supplement-Sup_DataSet_4.xlsx-GO_PD_FB-Unnamed_194
Genes (28): ARHGAP27, ARSG, BCAS3, CCL25, CDK7, COPS6, CRB2, DUSP19, ECD, ERCC3, FABP7, GNAI1, HLCS, KIF20B, KLK6, METTL3, PARD3, PCDH7, PDK1, PIDD1, PNOC, RIPK1, RUVBL1, TERF1, TMPRSS6, TUBGCP6, UVSSA, ZBTB14

Column: NIHMS1554664-supplement-Sup_DataSet_4.xlsx-GO_PD_FB-Unnamed_195
Genes (28): AKT1, ATF4, BDKRB2, CACNA1A, DDX54, DUSP7, FADD, GPT2, HAUS6, HECW2, IL22RA2, IRAK2, ITGAM, MAFK, MTCH1, NOTCH1, NPR2, PAK2, PEAR1, PYGO2, RGS12, SGF29, SUV39H2, TGFA, TNIP2, TRAF7, TUBGCP6, ZEB1

Column: NIHMS1554664-supplement-Sup_DataSet_4.xlsx-GO_PD_FB-Unnamed_196
Genes (28): ABR, ADRB2, ALKBH3, ARRB1, BHLHE41, CAMK1, CENPE, DDIT4, DUSP15, EPHA2, F2R, GPER1, HAND2, IFT22, INAVA, ITGB2, LRRC4C, MAD2L1, NFATC2IP, P2RX2, PLOD2, RAF1, RPS3, SOD1, STAT3, TMED10, TTBK2, ZNF536

Column: NIHMS1554664-supplement-Sup_DataSet_4.xlsx-GO_PD_FB-Unnamed_197
Genes (28): ARHGAP35, CASP3, CD14, CX3CR1, FTCD, INCENP, INO80, INO80E, MPC2, NAA15, NOS3, NR4A2, PDCD4, PI15, PIP5K1A, PKN1, PRKAR1B, PROK2, PSMA1, PTPN22, SCGB1A1, SFTPB, SGPL1, SOX2, SREBF2, SUMO4, SYCP3, TRIM5

Column: NIHMS1554664-supplement-Sup_DataSet_4.xlsx-GO_PD_FB-Unnamed_198
Genes (28): ADORA1, BRCA2, DDAH1, DMAP1, DSN1, DUSP10, GPS1, HTRA1, IDH3A, IFNA2, KALRN, KNSTRN, MGST3, MXD3, NGF, PFDN5, PRDX3, PRKAA1, PTH1R, ROR2, SERPING1, SORL1, SOX17, STAT3, SYT9, TNFSF15, TTI2, UBC
